Paper: PMC6628062
Gene lists read by software from the paper's tables and supplementary files (Rummagene). Names were converted to human gene symbols, whatever the organism studied; row order is not kept.

Column: cancers-11-00887.nxml--Gene
Caption: variants (SNVs) (Figure 3A). The shared nonsynonymous SNPs all have been annotated in dbSNP (**Table 3**)  Common nonsynonymous SNPs identified in NDMM and RRMM. The number of NDMM and RRMM patients were listedPPFIA4PIKFYVETMPRSS4AVILZNF469MUC3ACCDC136PRDM16TMEM81CCDC168GOLGA6L2CIITASEC14L1B3GALT5TTC38FRMD4BNSUN7AKR1B10C9orf131OR1L4NOC2LTSHBRGS16OR2T27C11orf16PRG3EHBP1L1REP15PATL2C17orf47OR1I1DMKNRTFDC1BTLABMP3BLVRACRATTAS1R1CLCN6MRPS21OR10X1TNRLGALS8PNLIPRP3CPXM2MTG1SYT8OR52A1CAVIN3NACAERCC5OR4Q3CGNL1ITGA11KIAA0556QPRTZG16KRT15MRC2FDXRMYO15BCOL5A3SYNE4NLRP5RIF1COL4A3ZNF133CST1DIDO1KRTAP10-5MUSTN1DOK3MUC12ZFP41FAM205A
Genes (75): EHBP1L1, BTLA, PIKFYVE, CIITA, RIF1, MTG1, PPFIA4, B3GALT5, DOK3, TAS1R1, PRG3, OR4Q3, FDXR, NSUN7, BMP3, NACA, CAVIN3, OR1L4, C11orf16, DMKN, SPATA31F1, PNLIPRP3, SYT8, OR1I1, DIDO1, COL4A3, ZNF469, NOC2L, CGNL1, KRT15, PATL2, QPRT, LGALS8, TNR, SYNE4, MUC12, TMEM81, MRC2, TSHB, CCDC136, SEC14L1, ZFP41, RTF2, CLCN6, PRDM16, ITGA11, COL5A3, KATNIP, CST1, MUSTN1, BLVRA, SEPTIN4, TTC38, FRMD4B, MYO15B, CPXM2, ZNF133, SPATA31G1, CRAT, AVIL, KRTAP10-5, AKR1B10, OR52A1, REP15, ERCC5, OR10X1, TMPRSS4, LRTM3, OR2T27, GOLGA6L2, ZG16, NLRP5, MUC3A, RGS16, MRPS21
